Paper: PMC10162424
Source: Rummagene, which extracts columns of genes from supplementary tables. Genes are given as human symbols even where the study used another organism, and not in the table's order.

Column: mbc-34-ar39-s003.xls-Changes_1-Unnamed_14
Caption: Click here for additional data file
Genes (158): EYS, PASK, ST3GAL6, FUT7, PRSS1, NFS1, KRTAP9-9, IGSF1, FOSB, AMDHD1, CENPA, RAP1GDS1, ERCC6L, PLEKHA5, CD177, SIX3, OR1N2, CNOT6L, HORMAD2, LOXHD1, ECSCR, SPIC, RIMKLA, CLDN6, MTNAP1, HNRNPM, XCL1, NRP2, GDAP1L1, NEUROD2, CATSPER4, SANBR, CFTR, SLC22A11, OR1Q1, UBR4, STOX2, TCF7, ABCC4, ATG16L1, TCF15, B3GALT1, SPRR4, NPHP3, TEX11, CEP85L, GATM, IL12A, IL2, ZNF585A, VAV1, PROSER2, OAS1, LRRC19, ALAS2, LMO2, CES5A, PLCB2, CYP24A1, PLVAP, RAD51B, ATP4A, NLRP9, PDHA2, DPH6, DAPL1, GFAP, POU5F1, OR5F1, NLN, RBMXL2, NLRP12, SERPINB10, RET, FOXN1, MYORG, LILRA5, EFNA2, TAS2R19, ABCC2, UGT2B10, VN1R3, MMP7, TAC1, ATP11B, VIL1, KLRF1, IQCH, DZIP1L, ADAMTS16, CYP2U1, ZAP70, METTL15, KEL, CASP8, KLK8, SYCN, SLFNL1, EMID1, CD8B, WDR76, RPL22L1, RHOH, WFIKKN2, TBC1D30, HCCS, TMEM245, HAS3, OR5T2, DNAJC12, JAML, EN1, RFPL1, NHLRC2, OAS2, SLCO1A2, PLA2G4A, ACOXL, IFNE, ARHGAP15, AKAP13, HAL, DEFA6, CYP7A1, MGA, TGIF2LY, ZNF407, DLX1, RPS6KA6, FCAMR, PRTG, GPAM, CDC42, RPRD1B, CRABP1, NCKAP1L, TRIM59, GJB2, IFT70A, TRPM3, ABHD17B, MDM2, F2RL3, CD274, HOXC4, PTPRG, DNAI1, CXCR4, SAA4, CEP192, AIFM3, CHRNE, MSTN, NXPE1, MSX2, CROCC, TNF, CCM2L

Column: mbc-34-ar39-s003.xls-Changes_2-Unnamed_14
Caption: Click here for additional data file
Genes (715): FAM3B, GJB2, PTGER2, F2RL3, CAMKMT, KCNJ6, LIMD2, DEUP1, KIF6, MITF, PDE6B, CEACAM7, NEUROD2, PCDH10, SPP2, PLA2G2D, CRTAC1, FABP6, ZNF765, RAP1GDS1, STOX2, RTL9, H1-8, RPRD1B, CENPL, SLC26A7, FSHR, SLC7A14, EGR3, GOLM1, VIL1, HES5, SELP, EPS8L3, PROKR2, SLCO2A1, CLCA2, ZNF93, SLC22A7, ATP11B, MON2, CXCR4, HAS3, SLCO4C1, EYS, IL2RB, WDR76, DNAJC5G, SPOPL, LRRC19, RARB, PATJ, CEP85L, RAPGEFL1, LEP, LYPD2, CCDC15, MMP12, SLC2A9, IL1B, GNB5, SHROOM2, DYRK1A, KCNH6, PMAIP1, IQCH, OCA2, IFNE, ARHGEF10, NLN, HEMK1, ERG, ZNF630, GHRL, MCTP2, CEACAM1, RBMY1B, DEFA6, FOXP4, DEPP1, NLGN3, FOLH1, INMT, DMXL1, CCDC62, RGMA, KRTDAP, AKNA, PAGE2, KLHL18, PFN3, SPTLC3, BCL2L1, NME9, CDKN1A, PTPN3, KNTC1, UHRF1, IER5, UNC80, RGS16, ZNF560, SAA4, INSM1, IRAG2, IL2, SPRR4, ADSS2, CATSPER4, CFTR, CDCP1, RND1, ITGA2B, GABRG2, KBTBD8, THRSP, AVPR2, SLC2A10, CGNL1, CD274, S1PR3, GPR35, RBM5, FAM43B, DEFB103A, AIFM3, NCKAP1L, CENPA, PLCL1, EPHA2, IFT70A, APLF, B4GALT6, PTPRG, MLPH, ABHD17B, MYOC, CAAP1, ITGB3, ATG16L1, PHKA1, ST3GAL6, SLCO1B3, SIGLEC11, HBG1, PIAS3, RFPL4A, CCDC81, CROCC, THNSL1, HDAC9, CCR3, FLT1, PPP1R14C, SYNE2, ADGRG7, SNN, MT1F, OR6M1, SIX3, RFX1, PAGE1, FAM193A, SERPIND1, SERTAD1, CYP24A1, KRTAP9-9, MIXL1, IGSF1, CLIP3, KLRF1, NPB, FHIT, SERPINB12, ZBTB21, CES5A, MICAL3, CNKSR1, CRB1, FCRL1, AS3MT, KIF27, SFTA2, TBX1, PFKL, DLX1, PPP1R3B, KEL, CFAP57, ADAMTSL4, SRGN, LRFN2, OXGR1, C3, RET, SLC38A3, REPS2, KIAA0319L, ITGA2, HUS1B, IL1RN, RASD1, HAUS6, CD177, PHF20, FANCA, USP9Y, ENAM, TNFSF10, EGR1, DRAXIN, HCCS, ARID1A, MLLT10, TET2, PPP6R3, FNDC8, TOGARAM1, CC2D1B, LINS1, GPAM, CDSN, PRSS33, SLC4A8, TIPARP, CCDC88C, SPHKAP, USHBP1, ABHD18, SSTR2, LCK, XRRA1, COCH, SLCO1A2, ITGB2, CLEC10A, FRAS1, HK2, EMID1, LILRA5, NR4A1, DUSP5, HLA-DRB4, RDH12, FOSB, TIMM17B, TAS2R19, TXNRD2, PGLYRP2, OR5T2, ST6GALNAC5, BTG2, TNP2, KLK4, PAPPA2, BRCA2, KBTBD4, WNT6, LCN1, RFPL1, TEX13A, SRGAP1, CDK5R1, ANKDD1A, SH3PXD2B, POU5F1, KIZ, CDH1, H1-1, SPP1, TCF7, ATF3, STXBP6, DIO1, NXPE1, SLC22A11, HAPLN4, UBE3C, SYCE1, DMRTB1, NIPBL, ATP4A, SCN1A, SERPINB10, KIRREL2, GPR65, CPLX1, DPEP1, CRABP1, SRARP, CASP8, CHRNE, FCHO1, TOX3, CSMD1, SNRK, COL8A1, MYLK2, FATE1, NRP2, CST11, ANKHD1, PRDM15, TRPC7, KCP, KRTAP9-8, PDE4B, KIR3DL1, MCF2L, HBA2, ZMYM6, KLK8, ABCC2, PRODH2, TYR, KAT6A, MICAL2, SYK, ABCD3, ESPN, POU3F4, TPRG1, RHAG, CDKL2, PARPBP, PTGS2, FN3K, VPS13B, MUC5AC, TMEM79, CFAP46, TEX11, KCNV1, ZMYND8, ATCAY, FOXA1, RIPPLY2, FLCN, PPBP, IL6, RSPH6A, OAS1, CYP2U1, KCNMA1, OTX1, PASK, CD180, PFKFB3, POU4F3, CCNP, LATS1, SLFNL1, MMP7, NLRP12, AP5M1, SFXN4, KIR2DL5A, IGF2, F11, ZNF45, TRIM59, ZNF516, ATP8B3, KCNA2, KXD1, MYORG, SRMS, SAXO6, RASSF9, PLK3, CHD7, RPS6KA6, CCDC183, HS3ST5, SLC5A9, GSTCD, PALD1, CEP192, MYO15B, ARMCX4, EPB41L4B, VAV1, ATRNL1, RCVRN, RAB3IP, SPIC, GADD45A, ART3, RBM8A, ARHGEF39, FIGNL1, AKAP13, ACSL6, C1QL1, GPR137C, TMEM135, HEXA, CTSS, CRISPLD2, FAM110D, DST, CNTN2, GATM, CSRNP1, CLEC3A, OTUB1, CYP3A7, MSTN, SPINK1, HTR1D, GOLGA3, LMO2, ARHGAP15, TCTN1, DNAI1, ESR1, ZCCHC2, FUT7, CAPSL, SAA2, AMDHD1, SWAP70, ADAMTS16, SYCN, ABCC4, KRT14, NPHP3, ADAM11, HLA-DOA, TGFB2, PSG9, PACSIN1, DDIT3, PLA2G4A, IGF1, PLN, METTL15, LRRC1, PRSS1, H2AC11, PI3, ALDH1A3, SPATA13, DNASE1L3, PTPRZ1, B3GALT1, HSF5, UNC79, IL36R, HORMAD2, UBR4, FCAMR, PLK2, DAPP1, OR2S2, CXCL2, LOXHD1, STAR, CFAP74, KMT2C, EOGT, SGTB, LAT, CRIPTO3, DCTN1, IL23A, ARC, PLVAP, RPL22L1, S100A9, RAB11FIP4, ADGRE1, ETV1, PROSER2, FOLR3, L3MBTL1, TCF19, CIB4, CXCL1, PER1, SALL4, EPHA3, VN1R3, EAF1, CAPN15, ALX1, GPRC5A, UGT2B10, CPS1, NLRP9, MOB3B, DAPL1, CDC42, ZBTB24, FOSL1, HAS1, MMP10, MUC17, ABL2, CLDN6, FNIP1, CNR2, CYBB, CHAC1, RHOH, MAGEA1, GBP4, MACF1, CDK9, ZAP70, HTR6, GDAP1L1, KCNS1, ZNF283, ZNF700, ITGAV, ETNK2, RBL1, ZNF585A, PDE12, KLK3, RABL6, CPLX4, DUSP2, HDAC10, CIRBP, FYB2, KCNE5, GCNT3, TM4SF4, OSBPL1A, AGO4, KIAA0040, PDLIM2, RNF152, RGS6, TGIF2LY, MORN3, HOOK3, KRTAP12-2, PRTG, KIAA1328, ERCC6L, ENTPD5, WFIKKN2, RBMXL2, CDH24, SPAG8, CIMAP2, ERN1, TLR2, RBM45, CDK12, RPS26, PDHA2, H3C7, TTK, PRRT2, JAML, GPR22, CYLC1, TDO2, NHLRC2, EFNA2, GNA15, OR5F1, TP53AIP1, ZNF493, ZBTB20, SCAMP4, C1QB, HGF, SLC6A14, SLC37A2, TBC1D30, DUOX1, SYP, TTC39A, RIF1, ALDH1A2, EGR2, COL25A1, F8, ADIPOQ, OR1Q1, ARL5B, TNF, PIP5K1A, MSX2, CD8B, TFCP2L1, CD70, PNMA2, CDH10, ADGRG3, NOS2, CEACAM4, FAM135B, RAD51B, LAX1, GFAP, SP100, MTMR6, PCSK6, SLC10A2, CYP4F8, GPRIN3, ZSWIM8, HBEGF, OR1N2, DZIP1L, EIF2A, PDPR, SRGAP2, BARHL2, TRPM3, SANBR, TMPRSS9, ALX4, GALNT9, TRIB1, FCN2, ABL1, ZNF468, DDIT4, VMP1, PABPC1L, CREB3L3, KCNS2, KMT2A, GPRC5C, FAM171B, RB1, SGPP2, NFATC2, IL12A, ZNF407, TAC1, ENKUR, DNAJC12, GARIN2, KCND3, ATM, ZC3H12A, PCDHB1, RUNX2, HOXC4, JADE2, PLCB2, MTTP, TCN1, SKI, PDE11A, NFS1, CELF6, C10orf62, RASGRF2, MGA, VEGFD, CNOT6L, SLC23A3, SSX5, DEFB118, ARHGAP24, PI16, TAC4, KCNE1, PLEKHA5, GALNT10, S100A8, HMGCS2, CARD14, TPTE2, CYP7A1, TMEM190, HAL, S1PR1, IL5RA, TMEM245, UBE2R2, CCM2L, LDHAL6A, CYP4X1, ACOXL, ALAS2, ECSCR, SLC23A2, KCTD4, HNRNPM, ASPA, EN1, HTR2C, DPH6, EIF4E, KRT32, MIPOL1, XCL1, PARP11, ARL17A, PTPN6, RIMKLA, P2RX1, SLAIN2, MTNAP1, FOXN1, OAS2, DYNC2H1, KLHL20, TCF15, C3orf52, PRKDC, ZNF776, MDM2, SLC24A4, SPAG6

Column: mbc-34-ar39-s003.xls-16_genes_selected-GeneSymbol
Caption: Click here for additional data file
Genes (14): RBMY1B, USP9Y, H1-8, SAXO6, UBE3C, FANCA, SYK, TPRG1, HDAC9, HSF5, ATM, CFAP57, DNAJC5G, CHD7
